Gene lists read by software from the paper's tables and supplementary files (Rummagene). Names were converted to human gene symbols, whatever the organism studied; row order is not kept.

Genes (1903): AADAT, AARS1, ABAT, ABCA5, ABCC1, ABCD3, ABCE1, ABCF1, ABHD10, ABHD11, ABHD2, ABRACL, ACAA1, ACACA, ACAD9, ACADM, ACADS, ACADSB, ACADVL, ACAT1, ACAT2, ACBD3, ACIN1, ACLY, ACO1, ACO2, ACOT1, ACOT13, ACOT7, ACOT9, ACOX1, ACSL1, ACSL3, ACTB, ACTN1, ACTN4, ACTR1B, ACTR2, ACTR3, ACY1, ADA, ADAM9, ADAMTS13, ADAMTS16, ADK, ADPRS, ADRM1, ADSL, AFAP1L1, AGK, AGPS, AGTRAP, AHCY, AHCYL1, AHNAK, AHSA1, AIFM1, AIMP1, AIMP2, AK1, AK2, AK3, AKAP8, AKAP8L, AKR1A1, AKTIP, ALB, ALCAM, ALDH1A1, ALDH1B1, ALDH2, ALDH3A2, ALDH4A1, ALDH6A1, ALDH8A1, ALDH9A1, ALDOA, ALDOC, ALG11, ALG5, ALKBH5, ALYREF, ANK3, ANKEF1, ANP32B, ANP32E, ANXA11, ANXA4, ANXA5, ANXA6, ANXA7, AP1B1, AP1G1, AP1M2, AP2A1, AP2A2, AP2M1, AP3B1, AP3D1, APEH, APEX1, API5, APMAP, APOA1, APRT, ARCN1, ARF1, ARF4, ARF5, ARFGEF1, ARFIP1, ARFIP2, ARHGAP1, ARHGDIA, ARHGEF16, ARHGEF2, ARL1, ARL3, ARL6IP5, ARL8A, ARMC2, ARMC8, ARMCX3, ARPC3, ARPC5, ARPC5L, ARSA, ARVCF, ASAH1, ASNS, ASPH, ASS1, ATAD3A, ATIC, ATL3, ATP1A1, ATP1B1, ATP1B3, ATP2A2, ATP5F1A, ATP5F1B, ATP5F1C, ATP5F1D, ATP5IF1, ATP5MC1, ATP5ME, ATP5MF, ATP5MG, ATP5PB, ATP5PD, ATP5PF, ATP5PO, ATP6V0A1, ATP6V1A, ATP6V1B2, ATP6V1D, ATP6V1E1, ATP6V1F, ATP6V1G1, ATP6V1H, ATPAF2, ATXN10, ATXN2L, ATXN3, BAG2, BAG3, BAG6, BANF1, BBS9, BCAP31, BCAT2, BCCIP, BCLAF1, BDH1, BID, BKGD, BLOC1S6, BLVRA, BLVRB, BMPR2, BPHL, BPNT1, BROX, BSG, BST1, BTF3, BTF3L4, BUD31, BYSL, BZW1, BZW2, C11orf58, C16orf96, C17orf75, C1QBP, C2orf80, C4orf33, C5orf22, C8orf82, CAB39, CAB39L, CACYBP, CAD, CALCOCO1, CALD1, CALR, CALU, CAMK2D, CAMKK2, CAMSAP3, CAND1, CANX, CAP1, CAPN1, CAPN6, CAPNS1, CAPRIN1, CAPZA2, CAPZB, CARHSP1, CARS1, CARS2, CAST, CASTOR1, CAT, CATSPERG, CBR1, CBX1, CBX3, CBX5, CCAR1, CCAR2, CCDC124, CCDC47, CCDC73, CCDC88A, CCIN, CCT2, CCT3, CCT4, CCT5, CCT6A, CCT7, CCT8, CD276, CD2AP, CD2BP2, CD81, CD9, CDC123, CDC37, CDC42, CDC5L, CDC6, CDH1, CDK1, CDK5, CDK5RAP3, CDKN1A, CDKN1B, CDV3, CEP135, CEP83, CERT1, CFAP58, CFL1, CGREF1, CHCHD2, CHIA, CHID1, CHMP3, CHMP4B, CHMP7, CHORDC1, CHP1, CIRBP, CISD2, CISD3, CKAP4, CKAP5, CKB, CLASP2, CLCC1, CLDND1, CLIC1, CLIC4, CLPP, CLTA, CLTB, CLTC, CLUH, CLYBL, CMBL, CMPK1, CNBP, CNDP2, CNIH4, CNNM3, CNOT12, COA4, COA8, COASY, COBL, COG3, COL22A1, COL6A1, COMMD9, COMT, COPA, COPB1, COPB2, COPE, COPG1, COPS2, COPS3, COPS4, COPS5, COPS6, COPS7A, COPS7B, COPS8, COPZ1, COQ9, COTL1, COX4I1, COX5A, COX5B, COX7A2, COXFA4, CPA2, CPNE1, CPNE3, CPOX, CPPED1, CPS1, CPSF6, CPSF7, CPT1A, CPT2, CRK, CRKL, CROT, CRY1, CRYL1, CRYZ, CS, CSDE1, CSE1L, CSNK2A1, CSTB, CTH, CTNNA1, CTNNB1, CTNNBL1, CTNND1, CTPS1, CTSB, CTSD, CTSZ, CTTN, CTTNBP2, CUBN, CUL3, CUL4A, CUTA, CWC15, CXCL16, CYB561, CYB5A, CYB5B, CYB5R1, CYBB, CYC1, CYCS, CYP51A1, CYRIB, DAP3, DARS1, DARS2, DAZAP1, DBI, DBN1, DBNL, DBT, DCPS, DCST1, DCTN1, DCTN2, DCTPP1, DCXR, DDAH1, DDB1, DDOST, DDR1, DDRGK1, DDT, DDX1, DDX17, DDX24, DDX31, DDX39B, DDX3X, DDX3Y, DDX46, DDX5, DDX6, DECR1, DEFB119, DENR, DEPTOR, DFFA, DFFB, DHCR24, DHPS, DHRS1, DHRS7, DHRS7B, DHX15, DHX29, DHX9, DIABLO, DIAPH1, DIP2B, DKC1, DLAT, DLD, DMXL2, DNAJA1, DNAJA2, DNAJB11, DNAJB6, DNAJC5, DNAJC8, DNM1L, DNM2, DNPH1, DOP1B, DPM1, DPP3, DPP4, DPP7, DPY30, DPYSL5, DR1, DRAP1, DRG1, DRG2, DSG2, DSP, DSTN, DTD1, DUT, DYNC1H1, DYNLL2, DYRK1A, ECH1, ECHDC3, ECHS1, ECI1, ECI2, ECPAS, EDC3, EDC4, EDEM2, EEA1, EEF1A1, EEF1A2, EEF1B2, EEF1D, EEF1G, EEF2, EFTUD2, EIF1, EIF2A, EIF2B1, EIF2B3, EIF2S1, EIF2S3, EIF3A, EIF3B, EIF3E, EIF3F, EIF3G, EIF3H, EIF3I, EIF3J, EIF3K, EIF3L, EIF3M, EIF4A1, EIF4A2, EIF4A3, EIF4B, EIF4EBP1, EIF4G1, EIF4G2, EIF4H, EIF5, EIF5A, EIF5B, EIF6, ELAC2, ELOB, EMC2, EMC4, EMD, ENAH, ENDOD1, ENO1, ENOSF1, EPCAM, EPHX1, EPHX2, EPN1, EPN3, EPPK1, EPRS1, EPS8L2, ERGIC1, ERH, ERLIN2, ERO1A, ERP29, ERP44, ESD, ESRP1, ESYT1, ESYT2, ETF1, ETFA, ETFB, ETFDH, ETNPPL, EWSR1, EXOC4, EZR, FAF2, FAH, FAHD1, FAM107B, FAM114A1, FAM114A2, FAM177A1, FARSA, FARSB, FASN, FAU, FBL, FBXL8, FDFT1, FDPS, FDX1, FDXR, FECH, FEN1, FH, FHIP2A, FIS1, FKBP1A, FKBP1C, FKBP2, FKBP3, FKBP4, FKBP5, FLAD1, FLNA, FLNB, FN1, FOLH1, FTO, FUOM, FUS, FXR1, FXR2, FYN, G3BP1, G3BP2, G6PD, GAA, GADD45GIP1, GAK, GALE, GALK1, GALK2, GALNT2, GALNT7, GAMT, GANAB, GAPDH, GAR1, GART, GBE1, GBF1, GCLM, GCN1, GCSH, GDF15, GDI1, GDI2, GET3, GFER, GFM1, GFM2, GFPT1, GFPT2, GFUS, GGCT, GGH, GINS3, GINS4, GIPC1, GLG1, GLO1, GLRX5, GLUD1, GLUL, GLYATL1, GM2A, GMFB, GMPPA, GMPPB, GMPR2, GMPS, GNAS, GNB1, GNB2, GNL1, GNL3, GNMT, GNPNAT1, GNPTAB, GNS, GOLGA1, GOLGA3, GOLGA4, GOLGA5, GOLGB1, GOLPH3, GORASP2, GOT1, GOT2, GPD2, GPI, GPKOW, GPR4, GPS1, GPT2, GRB2, GRHPR, GRPEL1, GRSF1, GSK3A, GSK3B, GSN, GSPT1, GSR, GSS, GSTA3, GSTK1, GSTM3, GSTO1, GSTZ1, GTF2A1, GTF2A2, GTF2E2, GTF2F2, GTPBP1, GTPBP3, GTPBP4, GUSB, GYG1, GYS1, H1-2, H1-4, H1-5, H2AC20, H2AX, H2AZ2, H2BC21, HACD3, HACL2, HADH, HADHA, HADHB, HAGH, HARS1, HAT1, HCFC1, HDAC1, HDAC9, HDDC3, HDGF, HDGFL2, HDHD2, HDHD5, HDLBP, HEBP2, HERPUD1, HEXB, HIBADH, HIBCH, HIC2, HINT1, HINT2, HLA-DQB1, HM13, HMBS, HMGB1, HMGB2, HMGB3, HMGCL, HMOX1, HMOX2, HNRNPA0, HNRNPA1, HNRNPA2B1, HNRNPA3, HNRNPAB, HNRNPC, HNRNPD, HNRNPF, HNRNPH1, HNRNPK, HNRNPL, HNRNPLL, HNRNPM, HNRNPR, HNRNPU, HNRNPUL1, HOOK1, HPCA, HPRT1, HSBP1, HSD17B10, HSD17B4, HSD17B8, HSDL2, HSF1, HSP90AA1, HSP90AB1, HSP90B1, HSPA13, HSPA4, HSPA4L, HSPA5, HSPA8, HSPA9, HSPB1, HSPD1, HSPE1, HSPE1-MOB4, HSPH1, HUWE1, HYOU1, HYPK, IAH1, IARS1, IARS2, IBA57, IDH1, IDH2, IDH3A, IDH3G, IDI1, IFT27, IGF2BP3, IGF2R, IGFN1, ILF2, ILF3, IMPA1, IMPDH2, IPO11, IPO4, IPO5, IPO7, IPO9, IQGAP1, IQGAP2, IRF2BPL, IRF7, ISG15, ISOC1, ISOC2, ISYNA1, ITGA10, ITGA2, ITGB1, ITPK1, ITPR3, ITPRID2, ITSN2, IVD, IZUMO1, JPT1, JUP, KARS1, KCMF1, KCNMA1, KCTD10, KCTD17, KHDRBS1, KHSRP, KIAA1143, KIAA1217, KIAA2013, KIF3C, KIF5B, KIFBP, KLC2, KLHDC4, KLHL35, KPNA1, KPNA4, KPNA6, KPNB1, KRT18, KRT8, KRT9, KTN1, KXD1, L2HGDH, LACTB2, LAMA3, LAMB2, LAMC1, LAMP1, LAMP2, LAMTOR2, LAP3, LARP1, LARP7, LARS1, LASP1, LCP1, LDHA, LDHAL6A, LDHB, LDHD, LETM1, LHPP, LIAT1, LIMA1, LIMCH1, LLGL2, LMAN1, LMAN2, LMNA, LMNB1, LNPEP, LNPK, LONP1, LONP2, LPCAT1, LPP, LRBA, LRPPRC, LRRC47, LRRC59, LRRFIP1, LRRK1, LRSAM1, LRTM3, LSM14B, LSM2, LSM3, LSM4, LSM5, LSM7, LSM8, LSS, LTA4H, LUC7L, LUC7L2, LUC7L3, LYPLA1, LYPLAL1, LYRM7, LZIC, MACROD1, MACROH2A1, MAEA, MAGOHB, MALT1, MAN2B1, MANF, MAOA, MAP1B, MAP1LC3B2, MAP1S, MAP2K1, MAP2K3, MAP4, MAP7, MAP7D1, MAPK3, MAPRE1, MARCHF5, MARCKSL1, MAT2A, MAT2B, MATR3, MAVS, MB, MCF2L, MCM2, MCM3, MCM4, MCM5, MCM6, MCM7, MCTS1, MDC1, MDH1, MDH2, MDN1, ME1, ME2, MEPCE, METAP2, MGST1, MIA3, MICAL1, MIF, MIPOL1, MIX23, MLEC, MMAB, MME, MMS19, MMUT, MNAT1, MOCOS, MOGS, MPEG1, MPI, MPST, MPV17, MRPL1, MRPL10, MRPL11, MRPL13, MRPL14, MRPL2, MRPL21, MRPL24, MRPL28, MRPL38, MRPL4, MRPL41, MRPL43, MRPL44, MRPL47, MRPL49, MRPL50, MRPL53, MRPL55, MRPL57, MRPS14, MRPS16, MRPS17, MRPS18B, MRPS21, MRPS22, MRPS23, MRPS26, MRPS27, MRPS30, MRPS31, MRPS35, MRPS5, MRRF, MSN, MT-ATP6, MT-CO2, MTAP, MTARC1, MTCH2, MTDH, MTHFD1, MTHFD2, MTOR, MTPN, MTTP, MVK, MYADM, MYBBP1A, MYBL1, MYCBP, MYD88, MYDGF, MYH10, MYH9, MYL12A, MYL6, MYO1C, MYO1D, MYO6, MZT2B, NAA15, NAA16, NACA, NACC1, NADK2, NAE1, NAGA, NAGLU, NAMPT, NANOS1, NANS, NAP1L1, NAP1L4, NAPA, NAPRT, NARS1, NARS2, NASP, NAT1, NAXE, NBEAL1, NBEAL2, NCAM2, NCBP1, NCLN, NDRG1, NDRG3, NDUFA5, NDUFA9, NDUFAB1, NDUFS1, NDUFS3, NDUFS8, NDUFV1, NDUFV2, NECAP1, NECAP2, NEDD8, NELFCD, NFKB2, NHERF1, NHLRC2, NHP2, NIBAN1, NIBAN2, NIF3L1, NIPSNAP1, NIT1, NIT2, NKAP, NLN, NMT1, NOL3, NOLC1, NOP56, NOP58, NOSIP, NPC2, NPEPL1, NPEPPS, NPLOC4, NPM1, NPM3, NQO1, NR2C2AP, NRBP1, NSA2, NSF, NSUN2, NT5C, NT5DC1, NTMT1, NUB1, NUBP2, NUCB1, NUCB2, NUCKS1, NUCLEOLIN, NUDC, NUDCD1, NUDT21, NUDT5, NUMA1, NUP107, NUP133, NUP155, NUP160, NUP205, NUP214, NUP62, NUP88, NUP93, NUP98, NUS1, NUTF2, OAT, OCLN, ODAD1, OGDH, OLA1, OPA1, OR5AC2, OSBP, OSBPL10, OSGEP, OSTF1, OTUB1, OTUB2, OTUD6B, OXCT1, OXNAD1, OXSM, OXSR1, P4HA1, P4HA2, P4HB, PA2G4, PABPC1, PABPC4, PAFAH1B2, PAFAH1B3, PAGE1, PAICS, PAIP1, PALM2AKAP2, PALS1, PANK4, PAPSS1, PARK7, PARP1, PAXBP1, PBDC1, PBRM1, PC, PCBD1, PCBP1, PCBP2, PCCA, PCCB, PCK2, PCMT1, PCNA, PCNT, PCOLCE2, PCYT1A, PDAP1, PDCD4, PDCD5, PDCD6, PDCD6IP, PDE12, PDE2A, PDHA1, PDHB, PDHX, PDIA3, PDIA4, PDIA5, PDIA6, PDLIM1, PDLIM5, PDXDC1, PDXK, PEA15, PEBP1, PELP1, PEX19, PFAS, PFDN2, PFDN4, PFDN5, PFDN6, PFKL, PFKM, PFKP, PFN1, PFN2, PGAM1, PGAM5, PGD, PGK1, PGK2, PGLS, PGM1, PGM2, PGM3, PGP, PGPEP1, PGRMC1, PGRMC2, PHAX, PHB1, PHB2, PHF5A, PHGDH, PHPT1, PI4K2A, PI4KA, PIBF1, PICALM, PIGS, PIK3R4, PIN1, PIR, PITPNA, PITRM1, PKM, PKP3, PLAA, PLBD2, PLCH1, PLEC, PLIN3, PLPP1, PLS3, PMPCA, PMPCB, PMVK, PNP, PNPLA2, PNPO, PNPT1, POLDIP2, POLR1C, POLR2B, POP4, POR, PPA1, PPA2, PPFIA1, PPIA, PPIB, PPIE, PPIF, PPIH, PPM1G, PPME1, PPOX, PPP1CB, PPP1R12A, PPP1R14B, PPP1R2, PPP1R7, PPP1R8, PPP2CA, PPP2R1A, PPP2R2A, PPP2R5C, PPP2R5D, PPP3CC, PPP3R1, PPP4R3A, PPP4R4, PPP6C, PPP6R3, PPT1, PPTC7, PRAF2, PRCP, PRDX1, PRDX2, PRDX3, PRDX4, PRDX5, PRDX6, PREB, PREP, PRKAA1, PRKACA, PRKAG1, PRKAR2A, PRKCD, PRKCQ, PRKCSH, PRKDC, PRKRA, PRKX, PRMT1, PRMT5, PRPF19, PRPF31, PRPF40A, PRPF6, PRPF8, PRPS1, PRPSAP2, PRRC1, PRUNE1, PSAP, PSAT1, PSMA1, PSMA2, PSMA3, PSMA4, PSMA5, PSMA6, PSMA7, PSMB1, PSMB2, PSMB3, PSMB4, PSMB5, PSMB6, PSMB7, PSMC1, PSMC2, PSMC3, PSMC4, PSMC5, PSMC6, PSMD1, PSMD10, PSMD11, PSMD12, PSMD13, PSMD14, PSMD2, PSMD3, PSMD6, PSMD7, PSME1, PSME2, PSME3, PSMG1, PSMG4, PSPH, PTBP1, PTCD3, PTGES2, PTGES3, PTGR1, PTMS, PTPA, PTPMT1, PTPN11, PTPN6, PTRH1, PTRH2, PTRHD1, PUF60, PURA, PUS1, PYCR1, PYCR2, PYCR3, PYGB, PYGL, PYM1, QNG1, QRICH1, RAB10, RAB11A, RAB14, RAB1A, RAB1B, RAB21, RAB2A, RAB35, RAB3D, RAB3GAP1, RAB3GAP2, RAB5A, RAB5B, RAB5C, RAB6B, RAB7A, RAC1, RACK1, RAD23A, RAD23B, RAI14, RALA, RALYL, RANBP1, RANBP2, RANBP6, RANGAP1, RAP1B, RAP1GDS1, RARS1, RBBP5, RBBP7, RBM10, RBM17, RBM25, RBM27, RBM39, RBM8A, RBMX, RCN1, RCN2, RDH11, RDH13, RDH14, RDX, RECQL, REEP6, REPIN1, RER1, REXO2, RFC5, RFK, RGS10, RGS3, RHBDD2, RHBG, RHOA, RHOC, RIOX1, RMDN1, RMDN3, RMI1, RNASEH2B, RNF114, RNH1, RNPEP, RO60, RPA1, RPA2, RPA3, RPAP2, RPAP3, RPL10, RPL10A, RPL11, RPL12, RPL13, RPL13A, RPL14, RPL15, RPL17, RPL18, RPL18A, RPL19, RPL22L1, RPL23, RPL23A, RPL24, RPL26, RPL27, RPL27A, RPL28, RPL3, RPL30, RPL31, RPL32, RPL34, RPL35, RPL35A, RPL36, RPL36A, RPL36AL, RPL37, RPL37A, RPL38, RPL4, RPL5, RPL6, RPL7A, RPL8, RPL9, RPLP0, RPLP1, RPLP2, RPN1, RPN2, RPP14, RPP38, RPP40, RPRD1B, RPS10, RPS11, RPS12, RPS13, RPS14, RPS15, RPS15A, RPS16, RPS17, RPS19, RPS2, RPS20, RPS21, RPS23, RPS24, RPS25, RPS26, RPS27A, RPS27L, RPS28, RPS29, RPS3, RPS3A, RPS4X, RPS5, RPS6, RPS7, RPS8, RPS9, RRAS, RRM1, RRM2B, RRP12, RSF1, RTCA, RTCB, RTN3, RTRAF, RTTN, RUVBL1, RUVBL2, S100A11, S100P, SAE1, SAMHD1, SAR1A, SAR1B, SARS2, SART1, SART3, SCAMP1, SCAMP2, SCAND3, SCARB2, SCFD1, SCLY, SCO1, SCOC, SCP2, SCRIB, SCRN3, SDF4, SDHA, SDR39U1, SDSL, SEC11A, SEC13, SEC22B, SEC23A, SEC23B, SEC23IP, SEC24A, SEC24B, SEC24C, SEC31A, SEC61A1, SEC61A2, SEC63, SEL1L, SELENBP1, SELENOM, SELENOO, SEPHS1, SEPTIN8, SERBP1, SERPINB6, SET, SF1, SF3A1, SF3A2, SF3A3, SF3B1, SF3B2, SFI1, SFPQ, SFXN1, SGTA, SH3GL1, SHMT1, SHMT2, SHOC2, SIGIRR, SIGMAR1, SIL1, SIRT2, SKIC8, SKP1, SLAIN2, SLC16A1, SLC22A4, SLC25A1, SLC25A10, SLC25A11, SLC25A13, SLC25A22, SLC25A3, SLC25A4, SLC25A5, SLC27A2, SLC3A2, SLC4A7, SLC7A1, SLC7A5, SLCO1C1, SLITRK3, SMG7, SMS, SNAP23, SND1, SNRNP200, SNRNP70, SNRPA, SNRPA1, SNRPB, SNRPC, SNRPD1, SNRPD2, SNRPD3, SNRPE, SNRPF, SNRPG, SNU13, SNW1, SNX1, SNX3, SNX6, SOD1, SOD2, SORD, SOWAHD, SP100, SPATA7, SPC24, SPG21, SPR, SPTAN1, SPTBN2, SREK1, SRGAP2, SRL, SRM, SRP14, SRP68, SRP72, SRP9, SRPK1, SRPK2, SRPRA, SRPRB, SRRM1, SRRM2, SRRT, SRSF1, SRSF11, SRSF2, SRSF3, SRSF5, SRSF6, SRSF7, SRSF8, SRSF9, SRXN1, SSB, SSBP1, SSR1, SSR3, SSR4, SSRP1, ST13, STARD10, STARD9, STAT3, STEAP2, STIP1, STK39, STMN1, STOML2, STON2, STRAP, STRC, STUB1, STX12, SUB1, SUCLA2, SUCLG1, SUCLG2, SUMF2, SUN2, SUPT16H, SURF4, SYNCRIP, SYNGR2, TACC2, TAF15, TAGLN2, TALDO1, TARDBP, TARS1, TBC1D10B, TBC1D31, TBC1D9B, TBCA, TBCB, TBCD, TBK1, TCEA1, TCP1, TES, TFG, TFRC, TGOLN2, THOC2, THOP1, THRAP3, THYN1, TIMCC, TIMM10, TIMM44, TIMM50, TIMM8B, TIPRL, TJP1, TK1, TKFC, TKT, TLE3, TLK2, TLN1, TLR9, TM9SF4, TMED10, TMED2, TMED4, TMED5, TMED9, TMEM109, TMEM123, TMEM14C, TMEM167A, TMEM205, TMEM238, TMEM33, TMEM87A, TMOD3, TMPO, TMX2, TNIK, TNPO1, TNPO2, TNPO3, TOLLIP, TOM1, TOM1L2, TOMM20, TOMM70, TOR1AIP1, TPD52, TPD52L2, TPM1, TPM3, TPM4, TPMT, TPP1, TPP2, TPR, TPRKB, TPT1, TRA2B, TRANK1, TRAP1, TRIM25, TRIM28, TRIM56, TRIP10, TRMT112, TRMT5, TSFM, TSLIG3A, TSLIG3B, TSN, TSNAX, TST, TSTD1, TTLL12, TTLL3, TTLL4, TTLL6, TTN, TUBA1C, TUBA4A, TUBB, TUBB4A, TUBB6, TUFM, TWF1, TXLNA, TXN, TXN2, TXNDC12, TXNDC17, TXNL1, TXNRD1, TXNRD2, TYMP, U2AF2, U2SURP, UAP1, UAP1L1, UBA1, UBA2, UBA3, UBA6, UBAP2L, UBE2E2, UBE2I, UBE2K, UBE2L3, UBE2M, UBE2N, UBE2V2, UBQLN1, UBQLN4, UBR2, UBR4, UBR5, UBTF, UCHL3, UFD1, UFL1, UFM1, UGDH, UGGT1, UGP2, UMPS, UNC45A, UPF1, UQCR10, UQCRB, UQCRC1, UQCRC2, UQCRFS1, UQCRH, UROD, USO1, USP14, USP33, USP4, USP5, USP7, USP9X, UTRN, VAPA, VARS1, VASP, VAT1, VAV2, VBP1, VCL, VCP, VCPIP1, VDAC1, VDAC2, VIRMA, VKORC1L1, VN1R5, VPS25, VPS26A, VPS35, VPS4B, VTA1, WARS1, WBP2, WDR1, WDR12, WDR55, WDR72, WNK1, WWP1, XPNPEP1, XPNPEP3, XPO1, XPO5, XPO7, XPOT, XRCC5, XRCC6, XRN1, YARS1, YARS2, YBX1, YBX3, YWHAB, YWHAE, YWHAG, YWHAH, YWHAQ, YWHAZ, ZC3H18, ZC3HAV1, ZCCHC8, ZFYVE16, ZKSCAN4, ZMPSTE24, ZNF335, ZNF511, ZNF598, ZNF622, ZNF703, ZNF827, ZPR1, ZSWIM5, ZSWIM9, ZW10, ZYX
Column: pone.0164115.s001.xlsx-Sheet1-Gene_Symbol
Caption: calculated pI, description, coverage samples, protein expression, change folds, and p-values are shown in **S1 Table**  Differentially expressed proteins in MSKE-treated and control cultures.Detailed information including protein ID, gene name, number of amino acids, molecular weight, calculated pI, description, coverage samples, protein expression, change folds, and p-values.(XLSX)  Click here for additional data file

Paper: PMC5068743
